Source: Rummagene, which extracts columns of genes from supplementary tables. Genes are given as human symbols even where the study used another organism, and not in the table's order.

Genes (8): ACTB CCL5 IFI6 IL1B IRF9 OAS1 TFRC TGFB1
Column: DataSheet_1.pdf-1-Acronym
Caption: Expression Master Mix and TaqMan™ Gene Expression Assays (ThermoFisher Scientific, Applied Biosystem, USA) ( **Supplementary Table 1**)  Click here for additional data file

Genes (6): CCL5 IFI6 IL1B IRF9 OAS1 TGFB1
Column: DataSheet_1.pdf-2-TFRC
Caption: Expression Master Mix and TaqMan™ Gene Expression Assays (ThermoFisher Scientific, Applied Biosystem, USA) ( **Supplementary Table 1**)  Click here for additional data file

Paper: PMC10302728
